Source: Rummagene, which extracts columns of genes from supplementary tables. Genes are given as human symbols even where the study used another organism, and not in the table's order.

Genes (2316): CEPT1, TSG101, G6PC3, CPAP, MYL12A, SUN2, CDC25A, CDH8, DNAJB4, PHLDA3, TARS1, CPE, ADA, ZNF395, NUPR1, TRPM7, ADM5, HCCS, NOP58, MCM8, MARVELD1, NOS1, JAG1, ATP1A2, KLF13, CTSV, RAB3A, SRSF6, RAB11FIP2, SYDE1, IGSF11, YBX3, FIGNL1, DMD, KCTD7, JPH1, ZNF30, RIMS4, TIMP1, GSDMB, PPP2R5A, AEBP2, CLIP2, ALPK2, KIAA0930, MIS18A, MAD2L1BP, DIRAS1, LIF, SLFN13, REC8, MSTO1, ATP8A1, INSYN2A, SARM1, LRCH2, ALG6, LRP8, HPDL, TMEM63B, LRRTM2, BTBD10, PCGF3, ITPKC, LACTB, KLLN, UBC, RPS11, MAPRE2, PSMD10, RCC1, RPS16, GAS7, DHCR24, DTX1, UNC5B, PRNP, NIPAL1, CXCL12, UQCC1, CAMKK2, CHM, SPIRE2, KCNN4, SMIM10L2A, TMED4, SLU7, DAB2, UBE2W, RAB8B, TMEM192, HILPDA, ARL4A, RASSF2, PPP1R3F, STOM, CELF2, UBR1, EDA2R, AFG2A, SLC25A3, SVIP, DOC2A, TRIM45, NARF, ZNF341, LIMS1, HMGCL, HMGXB4, CLCN3, NLGN3, CCDC93, ZBED11, ZNF585B, MCM2, DSC3, CDIP1, TMEM263, EEPD1, BRME1, ANKH, RAB33A, PCMTD1, PLK3, CADM1, LRFN1, PFKFB3, CDH10, FANCA, SRSF7, ITGA5, RAD54L2, TCF15, PCK2, SORBS3, ASF1B, MAGED4, LMAN1, PROX2, IQCJ-SCHIP1, ACACA, SHOC2, KIAA1549L, ACSL4, HNRNPF, PHLDB3, COL7A1, TERF2IP, EPB41L4A, FOXJ2, REEP6, DMXL2, RHPN1, RAB12, RTCA, E2F2, KCNN3, C1orf198, TLCD5, JCAD, MAP3K8, HMGN5, HCN4, CD101, GCNT2, GRIA1, NEIL1, TMEM151B, SERINC1, LAMP3, VPS26B, FTL, SCRG1, GRIP2, PLAA, IFT172, GHITM, MGRN1, SQLE, HECTD3, PARS2, ERN1, SLC25A37, CXXC5, CYSTM1, TANK, STX6, MARK1, ZNF583, SRGAP2C, RPL3, DMBX1, LFNG, MCM10, MACIR, BLCAP, SLC33A1, UBE2Q1, MYD88, GOLGA4, MSH6, MDM2, TBK1, APLN, PKN2, PTPN9, ABCB8, TRIM7, MYOM3, MIER3, ASTN2, ZNF711, NEDD4, CD99, CAPZA2, CTNS, ETV4, ITFG1, NDUFS1, CWC15, TBL1X, RPL10, CDH26, RRM2B, ARHGEF37, EIF1, PTPN18, ZNF654, RIN1, RRP1, HAGH, GFM2, ADRA2B, SLC11A2, FAM161A, S100A6, SPTBN1, CD79B, CNOT9, NFE2L2, SLC35G2, KDM2B, STX16, MAP1A, TNIK, GTF2A2, SYT2, MTHFD1, TACR1, ATAD1, PMAIP1, ECHDC2, ADD1, BKGD, TENT5A, SERTAD4, CIT, GRAMD4, NUP62, NMNAT2, DBNDD2, DEF6, TTC5, C8orf82, MICA, LRP12, SLC68A1, HTT, CTXND1, LRRC4C, PSME4, RAB39B, PPP2CB, DCTPP1, NDUFAF8, MGME1, GDF10, FBXO38, TMF1, HLA-C, RMI2, CEBPZOS, VGF, MALT1, MYCN, ATOSA, PIM1, ARID3B, OGFRL1, RPL11, IFT74, SOCS4, NRXN1, SGMS1, BCL3, HUNK, RD3, LACC1, PLEKHH3, TRAF3IP2, RPL39, KLHL12, UBTF, JAM2, FEN1, NTRK2, SCD5, RYBP, MTSS1, ARHGAP33, NIBAN1, DDX17, SERTAD1, SC5D, DNMT1, LMNA, MAST2, B3GNT5, CCDC57, KLHDC7A, HCFC1, E2F8, METRNL, SLC2A4RG, SFI1, RCOR2, CAMK2N1, PIP4K2A, CDC42BPG, GPR157, TMA7, KLHL28, MED22, DIO3, B4GALNT3, TRPM6, GLTP, PHC1, TMEM131, ZMYM3, RC3H2, STC2, EFNA5, PCDH17, BAK1, ITM2B, LOXL2, MAST4, ANP32B, PIMREG, TAF13, RPS19, TMEM109, NKIRAS2, LRRC55, SCOC, SETD1B, CTSO, BRMS1L, TMEM185B, RPL7, BAG2, ATG4A, HAUS1, PHLPP1, SIAE, ACAD8, SH2B2, EDIL3, TEAD3, RPS8, DZIP1, EIF2A, CIMAP3, SLC25A21, ASAP2, EFNA2, RALGAPA1, ACTA2, DBF4B, KLHL17, DIP2C, SMPD4, FZD6, RASSF7, SLC35F5, ZNF37A, ATP6V1H, CDCA7L, ME1, INPP1, ST3GAL1, CARNMT1, ZFP36L1, APOE, CDC7, LRRC75A, TMEM81, GBE1, SGPP1, B3GALT2, PSRC1, MICALL1, HS6ST2, COBL, KRI1, ZNF703, EGR2, PARD6G, TRIM32, EML1, GRAMD1C, SNRNP27, HGFAC, JRK, ALKAL1, CASZ1, P2RX3, RNF19B, PRKX, RPS26, TCF19, DPAGT1, IMPA1, ZNF79, PLCD1, PHLDB2, ABAT, PHKA2, PCNP, YRDC, TOX, CORO2A, EPB41L4B, PELO, TMTC3, MANEAL, STAT5A, SMC3, SNRPN, H2BC21, GAS2L1, NDFIP2, SMG8, TMEM121B, MCM6, JPH4, ZBTB21, ZHX3, IFI27L2, CHEK1, CDHR1, RASAL1, TM7SF3, SASS6, GTF3C3, SDK2, USP51, TRIM22, UBASH3B, ZNF215, DDX23, MEST, ANKEF1, CHDH, AKAP10, PRIM1, RFX3, RGL1, MOCS2, PDGFRB, RRN3, TENT2, HOATZ, EAF2, PAIP2, FOS, GTF2H4, PLEKHG3, KCTD13, ATG13, SCN3B, SMAP1, CFAP77, NUDT12, WDR19, RTN4RL1, DUSP7, BTN2A2, IGFBP4, HAS3, TOP3A, TRIM9, TOR1A, LCAT, LRRC19, FXR2, THAP8, SLC4A11, CHKA, TNFAIP2, IPO4, PTPRE, FUNDC1, CDC6, PRDX6, DNAAF3, TWSG1, PODNL1, GDNF, PARP2, MAP1LC3A, RPS3, AGER, CEP152, EIF3E, XPC, EML2, SLC2A4, MTX2, WDR76, CDH20, SKP2, PPIF, TERT, LRPAP1, TMEM127, CDT1, NUP50, PPFIBP1, DKC1, PHPT1, SLC7A2, TFB1M, EGR3, BACE1, DORIP1, SEMA3G, LIMK2, TBC1D4, RGS12, TPMT, TEDC2, ISL2, UHRF2, MRPL27, PRRG1, SMIM3, FHDC1, COX17, CNTNAP1, ANKRD42, ZIC1, ROPN1L, KAZN, LRRD1, PHF13, NTN1, KIAA0232, CABYR, TNFAIP8, TSPYL1, ODF2, SLC6A9, SORBS1, RHOC, MOB4, PTPRB, MBTPS2, IQSEC1, PAG1, RFC4, NME1, IQGAP3, ARHGAP9, MAFB, SAMD1, MTMR4, CASK, HEG1, SFXN4, RNF149, SULT1C4, MYADML2, CSRP1, DRAM2, TRUB1, DOCK9, MICB, RC3H1, BCL2L13, LPCAT1, AMPH, MAPKAPK3, FST, NDRG3, CNOT10, ZMIZ1, SNAP47, CCNB1IP1, LSM14B, BACC1, FBXO43, SOCS1, DBH, PLAGL1, IVNS1ABP, SELENOM, PRDM1, FOSL2, HDAC7, NIPA1, SOX2, TXLNG, KIFC1, SPHK1, PNMT, FRS2, UBE2H, HEXD, SYNE1, ZNF805, CLN6, STMN2, RPAP2, GLYATL1, DONSON, POLR3H, DDB2, GPR161, FCHO2, ALDH1L2, BLOC1S2, GADD45A, PLCH1, RPL12, CLSPN, DPH1, ARFGEF2, NLN, ARHGAP28, UBR7, PCNA, RPL10A, FADS1, ALDH1A3, SYNE3, IER3, RPL13, MKI67, FOXI3, MAP7, FNIP2, WDR43, SLC35E2B, PIM3, SAC3D1, ZC3H7A, RAD54L, NAB2, KCNC4, ONECUT1, GOSR1, PPP1R10, GAS1, ITCH, SLC60A1, SMAD9, SHANK3, GOLGB1, CNNM2, SPATA33, TRAK1, CMBL, MCM4, MAP7D3, CA2, TMEM150C, FZD8, CRACDL, ISCU, ARHGAP21, SPATA31G1, C5orf15, ZMYND19, PRR36, NSD3, KHK, PKN3, PCSK5, MAFK, CDK5, ADGRG1, EPDR1, NAGS, CHRAC1, GTF2F2, CCDC177, RALGAPA2, TBC1D2B, ANKS6, SIN3A, TRIL, SMARCA1, PPM1A, C1orf105, YOD1, DNAJC18, PRKAR1A, DCLK1, AMER2, USP37, ATG14, BCL2, SOX8, C1D, FOXM1, ARF4, MNAT1, MYCL, COL5A2, IMPA2, STK17A, DPYSL5, BSDC1, TMEM131L, PAX7, CHMP5, TMEM17, CCDC175, ARFGAP3, CALD1, KCNS3, DBT, KIAA1191, RACK1, NTPCR, PLAAT1, HPCA, TAFA5, PSKH1, TNFRSF12A, SIX5, IL22RA1, PTCH1, TMEM250, PHTF1, CHMP2B, SPTLC1, RRBP1, TMEM33, DUSP1, LRRC4, RPL7L1, RNF175, SPNS1, HSPA4L, SETD6, SLC35D1, APC2, SELENOK, GNE, C6orf62, RPL37, BAZ1A, C22orf23, SSR1, PSIP1, CLN8, MRS2, EGR1, PSD4, SH3BGRL2, RNF146, HSD17B12, TNFRSF10D, RPL35A, PRP4K, PATL1, LGI4, CNTRL, PLAAT3, ATP6V1E1, FAM222A, PPP1R3E, SLITRK1, ANXA4, RPL37A, NEFL, MYO6, POLA1, PRKAB2, DTWD1, SLITRK4, RECQL4, PIGW, TSEN54, SSRP1, RGS16, OVOL1, MBOAT1, FILIP1L, DBN1, DAXX, AKAP3, SOX12, DNAJC21, GABARAPL2, ZNF354B, PABPC1L, EHMT2, SAT1, NKX1-2, H2AC4, ALG10B, LRRC20, TATDN2, MXRA7, TMEM150A, CLDN11, CARF, PNRC1, WDHD1, KCNN2, SPTBN2, CDH11, PSTPIP2, TEK, MTURN, TMEM255A, HERC5, ATP6V1G1, WDR38, CYGB, RABGGTA, BARD1, TOPBP1, BIK, TMEM229B, CSF1, NKD1, KITLG, KCNQ4, CXCR2, PTPRU, RFLNA, DLGAP1, FMN2, IFFO1, NKX2-5, LINGO1, WDR25, LITAF, OSR1, RFK, NFE2L3, KBTBD11, EPS8L2, TRIM55, IRF2BPL, C3, BEND3, LTAP1, RPL31, SLC30A7, IP6K3, GUCY1A1, UBA7, ADCY9, GPR63, CDC42EP3, PHF19, CAAP1, CNOT12, CACNB3, DPP3, MDC1, PAQR7, TBCEL, SMAD6, EIF4A2, MXD1, MZT1, CTSL, FAM167A, GAPVD1, FRMPD2, SRF, FAM124A, AKAP9, PLEKHA1, PRRG4, NPIPB4, MBD5, SLC45A3, MRPL42, TM2D1, COPS2, CNKSR3, REV1, FMNL2, TVP23B, PRKG2, AMOTL2, FAM169A, SDE2, BTF3, HTRA1, SLC22A15, ZNF14, ZBTB8A, NANS, B4GALT3, TINCR, CFAP92, RAI1, CD200, ALAD, PIP5K1A, MED13, PHGDH, CCNL1, LRIF1, MAST1, CCNF, CSTF3, PROM1, FSD1, MYRF, RPS24, RAD51D, MDGA1, RAPGEF5, ZNF25, SCN2B, RELB, ZNF718, SIKE1, TAF10, TMEM68, ELF2, PRKAR2B, BMF, INAVA, ST13, SGTB, AFDN, ZNF573, NCS1, ACBD6, RPL13A, INTS3, PHACTR2, CTTNBP2NL, TMEM106B, GRB10, RAB7A, ARRDC3, CHAF1A, CREG2, PNISR, URB2, TEF, MARK4, PTEN, BTG2, TAOK2, CHRNE, COQ8A, FNIP1, C1orf21, IFITM10, PRPS2, DPYSL2, TRIAP1, PYCR1, ANK1, POLR1E, RNF182, PEX5L, ZNF142, NPIPA1, JMJD7-PLA2G4B, ESYT2, PRKAB1, ZMAT3, TMT1A, CBLB, LYNX1, CATSPERD, SV2A, SOX3, NEFH, SPRYD3, RBM18, BAHCC1, KANK1, SPRTN, UFM1, PCNX1, DISP3, LYPD1, DHCR7, GABARAPL1, CEL, CHMP3, NFAT5, ABTB2, EMB, THAP2, VASN, BORA, FAM111A, SGCB, NASP, PKMYT1, RPL15, CLIC6, PHC3, RPSA, SP9, ARFGEF1, CYRIA, STAT3, FCHO1, CATSPERG, NEK7, SSR2, CYLD, LEF1, GMPPA, NCOA7, KANK2, CCDC43, ARK2N, SLC4A9, DGKI, SMC4, MAPK7, CHAC1, CDKN2C, CNN2, PNPLA8, KLHL14, STRC, GTSE1, TIGD3, FSCN1, FGD6, LRFN2, ELP4, HNRNPR, ZNF331, CASP8AP2, PTBP3, FRAS1, SMIM18, SERPING1, ITPRIPL2, CNOT8, ADAMTS10, EEF2, RPS12, FBXW7, SLC7A4, DPYSL3, ASPNAT, RBM39, RPS18, CCT4, TCHP, CHST3, ARAP1, UST, CENPU, IRS1, SAMD8, FBXO22, RUSC2, STARD4, MRPL49, RPL21, PARP10, PFDN1, KCNA7, CLCA2, RASA3, PGPEP1, IFT140, VAV2, CEP162, GXYLT1, ILDR2, TTN, APH1B, ATG9B, RPL32, HSD17B7, ZNF563, MLF2, SNAI3, GNAZ, ATE1, PACSIN3, ZNF845, TCEA3, ING2, CEP120, PPAT, PRKD3, RAB36, COBLL1, SNAI2, CBX2, HSDL2, RALGAPB, TFAP4, CCDC85C, RAB8A, MED23, ZNF561, SRSF5, SATB2, CARD8, ZNF600, ABHD4, SZRD1, RPRD1A, TUBB1, AK4, HLTF, ALPK1, SIPA1L2, TRNP1, ARHGAP35, PRRT2, PLCL2, PCNT, UHRF1, F8A2, PIK3C2B, MSX2, ATOH8, TNFSF9, MED27, S1PR3, NPHP4, TSPAN11, DYNC2I1, LMO3, ZC3H6, HOOK2, SCD, EPHA2, FKBP5, LATS2, BCLAF1, IKBIP, SLITRK5, KAT2B, RHOU, TXN, MAGI1, LAMTOR4, GEM, GINS2, MPPE1, SPRY4, KLF16, FBXL5, ANKRD28, DACT3, ING1, CEP170B, RCBTB2, CSPG5, CHAF1B, EPPK1, TSPAN6, GPR83, RBM38, TICRR, TIMELESS, GSN, KIF26A, TIPIN, CLSTN3, CSMD1, MARCHF1, RAD18, CARHSP1, ANKRD10, BET1, KIRREL2, ZMAT1, PCSK9, CASP2, ACBD3, CAPRIN2, STOX1, DCP1B, MMP14, PLCB3, CDKN1A, ASB13, EFCC1, COQ10B, RPL27A, POPDC1, SDHA, TRIM5, TAF3, TROAP, GINS3, REEP2, WBP2, DHRS3, INSIG1, FCHSD2, KCNC1, SPRY1, TRAF4, UNG, PRKCD, PLD5, CRB2, RHBDL3, SBDS, RAB1A, SLC5A6, PLCXD1, AMZ2, RHOBTB2, ITM2A, CILK1, ATP13A5, SH2B1, MGST2, EPN3, DDIT4, TXNDC11, UQCC6, RFXAP, CLK2, LRRN1, HLA-B, ASPHD2, PLTP, KCTD5, FBXL16, ARHGEF3, MCM3, ART5, ZNF667, ACD, DUSP8, RASL10B, MYBBP1A, SYF2, FRMD5, TMEM128, DRAM1, ZIC3, FAM156B, PLEKHM3, ANKRD9, GFRA2, CCNH, TMEM169, YPEL3, TMEM9B, SRSF2, SIGMAR1, FAM107A, BPNT2, TRIM35, SESN1, FAS, TACC2, ETV7, CHD9, RPS27L, LIX1, RNF11, HMGA2, MEIS1, H3C10, CACNG4, CYFIP2, ZBED4, ZNF440, BCL2L11, ANKRD36B, KIF15, RFX2, RPL23, SDC1, SPMIP9, SZT2, SEC61A1, SANBR, SLC7A5, SPTY2D1, NOP56, IGF2BP1, TPT1, DDR1, RPLP0, ACTR3B, OR13A1, QTGAL, NAGK, UBE2QL1, ZNF468, AMN1, TRIM3, NRBF2, LRRCC1, TLE4, RAD51C, NBPF14, SENP5, LRIG2, ITIH5, TIGAR, GASK1B, CRTC1, CRAT, CTCF, GNG4, ICAM1, TIGD1, CREBL2, MPHOSPH8, AXL, SUSD1, POLE2, ANAPC5, AURKB, HOXC13, PPRC1, PRPF39, SRRM2, TMEM97, POGK, HK1, ASRGL1, HSD17B14, PDE1A, SPATA7, PPP1R15B, EIF1B, CRPPA, EZH2, PLK1, SLC16A2, CXXC1, LMNB1, YES1, CCNK, HDAC9, FAM174A, CD70, PALLD, SDHAF4, KCNK2, MAB21L2, FGF19, GABRE, NRG1, RPS27, CEACAM21, P4HA2, THEM6, TP73, TGFBR3, BAZ1B, FLT4, ZMAT4, SF3A3, NRP2, AUNIP, RNF14, CSTF2T, CERCAM, TAS2R43, CDCA8, GPR50, EXOC8, CCNE1, DOCK11, MAP1LC3B, RFC1, ZFYVE1, BTBD1, PTBP1, PDE1B, CFLAR, TMEM39B, ZC3H12C, SLC7A3, MYL12B, SAMD5, PPP4R3A, BLOC1S6, SERPINA10, CLDND1, MOV10, PCDH18, SMPDL3B, UBTD1, LRRC45, REL, SAR1B, MAP3K4, RAB21, RPS6, GABBR1, SLC20A1, PTCHD4, ADIPOR1, SMAD3, LDB2, IKBKE, ARL8A, SPAG6, GPRIN1, NCOA4, L3MBTL3, UGCG, ITGA3, MRPL39, CRH, AASDHPPT, DBP, ACIN1, RBM4B, PAQR4, RPL4, PTDSS1, ABCA1, APAF1, GNPTAB, DUSP5, FAM53B, TAGLN, OCRL, DOT1L, FAM171A1, LRP10, UTS2R, LIMD1, KLF9, NRM, PDZD4, GTF2B, SLC38A2, INCENP, FOXRED2, NRTN, ZNF318, FITM2, TIMM17A, ARID3A, RPL14, UACA, TRIM66, RGMA, ANKRD33B, MED30, CELF5, PAXIP1, NR2F1, FZD10, CBX6, FAM13C, APOOL, CTNND1, RGS7BP, HSPA5, DDX11, RAB39A, IKZF1, SLC38A1, SLC30A1, FRMD4A, FAM193B, EIF2AK3, GPRC5B, CD93, NKTR, TTC34, BRCA1, TRA2B, CAMK2B, FANCG, PABPN1, ORC1, IFITM3, SUSD6, TCF20, RHOB, EGLN2, ZNF143, RIMKLB, TRIB3, CEACAM1, SLC12A4, DNAI3, KDM1B, PIM2, AGPAT4, KRT8, LRP3, LIN7C, AKAP1, CAD, VPS33B, ALAS2, ZCCHC18, INTS6L, SLC16A6, SPON1, CDC50A, MASP2, CNTNAP3C, MPP1, SCARA3, FNDC10, IKZF5, ZNF471, DUSP9, TAC3, LMBRD2, DTL, TMEM120B, HPS3, OTULINL, SPTSSA, ENC1, CLCN1, TTC14, SLC25A53, DNAJA1, CENPB, TPM2, TP53, PEX12, SMIM14, GLI2, CDC42SE1, STK3, RALBP1, HES1, NLRX1, ZNF114, ZNF254, RPS4X, SLC25A30, SYPL1, SLC25A45, TRIP6, UCK2, IL18BP, GAL3ST4, TTPAL, CD24, SINHCAF, ARVCF, ANKRD36, SYT1, CEP85L, EPB41L3, WDR59, ZNF677, TRANK1, SHANK1, BMP7, BTG1, SRGAP3, SRSF8, RPL9, CACNB4, FANCE, TLCD2, MIMS2, VASH1, NDST3, SERTAD3, ACTB, ABCC1, RIC1, CDCA3, RPL36, ARIH1, HIRIP3, DNER, CACNA1G, LRATD2, MAP3K12, GALNT17, PLOD3, VEPH1, MIDEAS, ICOSLG, PLEKHA3, GRHL3, WDR6, ACER2, ZBED8L, APLP1, PRPSAP2, NECTIN4, FBLIM1, RPL5, FAM171B, GTPBP2, DGKA, MVB12B, ZNF345, PBX3, SLBP, HMGXB3, LPAR2, UVSSA, NCR3LG1, LNPEP, RPS3A, DUSP14, GPRC5C, TRERF1, RIOK3, CCSER2, MCMBP, SMOC1, CFAP144, TK1, SCAMP1, ZBTB7B, NALF2, STRN3, GALNT2, FGF2, ABHD16A, HMGB2, EXO1, SULF2, IRF2BP2, RIMBP2, KIF3C, EFS, CEP85, CCDC88C, LAMA3, PNMA2, OLFM2, TMEM117, AARS1, DAG1, HSPA13, ATAD2, CDC42, NDUFB5, ARL5B, AADAT, NBPF9, EMILIN3, TRIM21, RRAD, CACUL1, CHML, FILIP1, RPS13, SRSF4, ACCS, DENND2D, KCTD15, FEZ1, FMNL3, FJX1, XPOT, RANBP3, GPT2, CLK1, CBX3, VPS37D, CROT, CHMP1B, PIK3IP1, AMD1, VDAC2, ROCK2, STOX2, EZR, CARM1, ZNF277, NADSYN1, WNT3, FRMD6, ELAPOR2, GEMIN4, MYBL2, BMP2, CENPI, PEX19, NAPG, PRPSAP1, MRPS35, ZBTB6, INHBE, SOX4, POLH, DAAM1, CYSRT1, OCIAD1, RPS5, ARHGAP42, PARM1, INPP4B, PDE4DIP, FAXDC2, CHST11, TLE3, RPL6, BTN2A1, RRAGD, SPOUT1, RTL8A, KIF20A, DNMT3B, DMRTA2, PLK2, ACTR6, TTLL4, SLC25A5, DCLK2, PPP1R15A, STIM2, TJP3, SNAPC3, YPEL1, CPEB4, MUTYH, MRPS34, ZNF790, LDLR, TRIM2, ARID5A, ADRB2, MOSPD1, RFC3, TACC3, MVK, CREBZF, RPL7A, CENPE, PANK1, ARID5B, RFWD3, GRM3, ZNF441, CFAP36, SMO, FNTB, ICAM5, METTL14, FOXN4, KLHDC8A, SEC14L1, ATP6V0B, TNFRSF10B, MTO1, NBPF1, NECAP1, RTN2, SP6, ISOC1, TET3, NUAK2, EFNB3, KIF4A, FOXI2, ELOVL2, GPHN, KLF15, DPP8, BMI1, ZDBF2, METTL8, SERINC5, SH2D5, PLK4, SHANK2, HIGD1A, P2RY11, RB1, MNT, C14orf132, NMD3, ZBTB12, ABCA12, KREMEN1, XPNPEP3, OXSR1, CPT1C, TIA1, AP5B1, SCN4B, RADIL, NMT2, RHEBL1, PGF, HDAC5, IER2, PCDH9, CAMK2D, PERP, SESN2, TSNAX, PLOD2, REV3L, RPS2, PPM1D, EI24, APOBEC3C, TWF1, RABIF, NACC2, BLVRB, POLD3, EME1, IGSF9, FAU, ORAI3, PDE4A, C11orf87, ARL9, KPNA1, MED21, GLIS1, GPR20, RAB5A, SMN2, KCNJ2, TOMM20, PELI1, CCDC90B, MYB, WDR1, GDF15, CDK6, BASP1, POMT2, CDC20, PRXL2B, GPX1, GMEB2, NSD2, RPL29, TMEM59, CNTLN, MXRA5, DCLRE1B, ENDOD1, GPR162, DMRTA1, SMTN, WDR62, FURIN, ACTA1, PCDHGB7, NBPF15, HSPB8, AIF1L, IER5, ZCCHC8, SRA1, PLEKHB2, FAR1, TRPV3, TKTL1, EMX1, SUPT5H, SAPCD2, OGFR, MMGT1, KCNA1, S100A1, SLC7A1, NHLH2, COX4I1, SLC1A2, CCDC60, HPS6, AK1, TTLL7, BRIP1, MCM7, KANK3, SPP1, STEAP3, TAFA4, GJC1, VASH2, EXOSC8, FOXS1, PJA2, SSC4D, TECPR1, CCDC14, NINJ1, WSB1, ZFAND5, ADORA1, MTX3, SS18, ZNF385A, CROCC, TARBP1, SLC7A11, C21orf91, USP53, DDX59, IDS, ATP6V1A, STK38L, ACAT1, BLM, C2CD4C, EIF4EBP1, XPR1, STX12, GPD1L, TNFSF10, HRH3, NXPH2, RBM7, PGBD5, RASL11A, GGA2, SNX2, ANKRD65, ZC3H14, ACSL1, USP15, GALNT11, RNF224, FOSL1, LRRC37B, FAM162A, POU3F1, PTPN3, KCTD9, OSTM1, RALGDS, EDN2, EEF1A1, TMEM65, BCL7A, YIPF5, FRS3, ADM, RETSAT, E2F3, CDCA7, INPP5D, MINDY3, PLXNB2, KNTC1, CCNG1, EIF3F, ESPL1, PHYH, C6orf118, ST6GAL2, TGDS, NSF, CEMIP2, RTEL1, RIPOR2, VWCE, CPEB2, BTG3, E2F7, PRSS3, MYO1D, GAS6, TNK2, PTGFRN, SUGP2, DUSP6, MTARC1, TNFRSF10A, MAP2K6, CFAP96, TNIP1, POLB, NUP62CL, NRXN2, SDHC, KBTBD6, RFX5, MARCKS, SENP6, PDE5A, SLF1, CSPP1, CEP131, DDAH1, CORO1A, CCDC192, VMA21, DNAJB14, FBXO8, PTP4A1, SRRM1, PDLIM4, SH3PXD2B, FOXO1, TLE1, MAML3, DGCR8, TIMM21, CEBPG, TEAD4, TANC1, BCOR, B4GALT6, DIDO1, TRPV4, RHOBTB3, BBS4, PLPP3, ANKRA2, WWP1, BBC3, WEE1, SPTLC2, BEND4, H2BC5, FGF8, SLC25A15, TAFA2, SERTAD2, RPS6KA1, RBM25, USP1, WRAP53, TNFRSF10C, TPX2, DBNDD1, IRGQ, FADS2, OPRD1, PDGFC, KCNG1, CGB7, CSGALNACT1, POLE, CERS5, WDR47, RAD51AP1, F13A1, TMEM161B, ANKRD13C, SERHL2, POLM, MOB1B, CAVIN1, PASK, USP2, RPS9, SLC25A17, YIPF6, SREBF1, ANO5, MIS18BP1, TBC1D9, LMNB2, C21orf58, EIF4H, HACE1, KIF23, HRAS, TPRN, DNAJC9, RAB44, KNOP1, C1orf226, SFN, CAMKK1, LPCAT4, SLC17A6, SELENOT, SBF2, SERINC3, SNURF, C1QL3, NACA, TNKS2, RAP2B, ZBTB43, KRCC1, ATP6AP2, YIPF4, STN1, ANKRD46, AHCTF1, NOTCH1, SLC1A5, GIT1, SPATA18, KLHL20, PUS1, TP53I3, AFF4, DOCK8, JUND, MTPN, TGS1, SSR4, F11R, PRKD1, HHAT, AP1S1, CPNE8, ODAD2, KCTD1, PIF1, INKA2, NTN4, ANGPTL2, RPL18A, ASCC3, RUSC1, CDC25B, RTL5, PLCD3, PAXBP1, SYNGAP1, USP28, CLDN6, SFMBT1, DIS3L, TMEM59L, SCML1, BUB1B, PLCXD2, SLAIN1, USH1G, VAT1L, KHDRBS3, MOSPD2, RPS23, RNASEL, FAM111B, RAB6A, ATF3, SLC1A4, DEK, BEGAIN, SRRT, MYBPC2, ELFN2, CARD9, CARS1, LAMC1, RPL18, PSMB1, BAX, SHMT2, SRP68, TP53INP1, ATAD5, PLAUR, SIL1, LYPLA2, CYYR1, TAP1, TYW3, GDI1, DDX39A, ZDHHC11, BAG5, KIT, HNRNPDL, MMP2, USP40, CCDC32, H2AC11, RGS20, COLGALT1, ELFN1, FAM131A, METTL15, MYPN, NOPCHAP1, FOXN3, SERPINE1, COX6A1, RABGGTB, BPNT1, DSN1, ADD2, AEN, SMAD5, USO1, NBL1, SFMBT2, PDLIM1, MXD3, GOLGA8A, GAMT, SLC26A6, SOX1, LETM2, BTBD17, GCC2, ICMT, AP3S1, LUM, PIDD1, ST6GALNAC5, CCDC78, CSNK1G1, TCEAL7, RPL24, RPL19, IFNAR1, ING5, KRT80, EVA1C, DCUN1D4, PLCB1, CCDC102A, SOX9, DRAXIN, PCDHB14, FDXR, LCA5, RIPK4, ZNF264, CSPG4, SLC52A1, AK3, SIAH2, TUBA4A, PTS, DNAJB5, MCM5, SIRPA, TMEM178A, TYMS, TSKU, WDR7, E2F1, KRTAP10-2, CABLES2, RPLP1, AP1S3, ALG9, CHL1, YPEL4, NCAPH, NIBAN2, RPS20, DTNBP1, LCN9, EDARADD, NEU1, ZNF367, CMTM6, FXR1, RND3, NAP1L2, ABCD1, RBL1, SRPX, FAM217B, SCN8A, SLC25A29, CUL5, ZNF704, REPIN1, RCN1, RBBP7, RTN4R, LPP, KCTD11, MAP3K5, ARMCX3, PRDM5, AATF, ATP7B, JUN, RNPEP, SIPA1, ACTG1, THBS1, TOB1, ITPRIP, BICDL1, KICS2, BLTP1, CCP110, C2CD2, FAM3C, CCNB2, TCAIM, GAK, CRYBB2, TACR3, MYBPHL, CIAO2B, MLLT6, PIP4P2
Column: mmc3.xlsx-D14_05Gy_6h-gene_name

Paper: PMC11834077 (part 2 of 9)
